Paper: PMC8008688 (part 2 of 2)
Gene lists read by software from the paper's tables and supplementary files (Rummagene). Names were converted to human gene symbols, whatever the organism studied; row order is not kept.

Column: 12859_2021_4093_MOESM1_ESM.xlsx-Table_S9-Unnamed_0
Caption: Seven nucleosome-TF interaction patterns for **1**  Additional file 1. Supplementary Tables S1 to S13
Genes (7): KLF4, POU5F1, FOXA1, FOXA3, SOX2, ASCL1, FOXA2

Column: 12859_2021_4093_MOESM1_ESM.xlsx-Table_S12-Table_S12_Classification_of_human_transcription_factor_TF_Domains_and_TF_families
Caption: Seven nucleosome-TF interaction patterns for **1**  Additional file 1. Supplementary Tables S1 to S13
Genes (69): TET2, PRDM11, MYEF2, KIAA1549, ADNP2, AHCTF1, CARF, TAX1BP1, SPDEF, ANKRD30A, DMRTC1, CEBPZ, SMARCAL1, GABPB1, LYAR, XPA, FLI1, HIF1A, NKRF, CREBL2, L3MBTL3, GPBP1, KHSRP, YEATS4, TMF1, CNBP, MAF1, NME2, PARP12, CASZ1, RAG1, MIDEAS, ERG, MLLT10, SON, SPTBN1, SLC2A4RG, PHB1, RFXANK, NFRKB, CPEB1, PLSCR1, RBCK1, ZGPAT, TFB1M, FEV, CREBRF, CC2D1A, GATAD1, PLEK, THYN1, FAM170A, GABPA, LTF, EHF, BLZF1, AKNA, GON4L, CAPN15, SFPQ, SPZ1, ERF, EPAS1, SETBP1, PREB, PHTF1, BCLAF1, HNF4A, CIZ1

Column: 12859_2021_4093_MOESM1_ESM.xlsx-Table_S12-Unnamed_4
Caption: Seven nucleosome-TF interaction patterns for **1**  Additional file 1. Supplementary Tables S1 to S13
Genes (61): HEYL, TEF, FOXG1, TWIST1, NCOA1, PTF1A, CREM, TFEB, CREBZF, TFAP4, ACOT7, HLF, CCDC88A, FOXQ1, DDIT3, HIF3A, CREB1, NRL, NEUROD1, MXI1, BATF, NFE2, LYL1, ARNT, CLOCK, MAX, JUND, TCFL5, MYOD1, ID1, MYC, FERD3L, DBP, NFIL3, MLX, TFE3, FOXS1, MITF, FOXH1, FOS, CCDC169-SOHLH2, FIGLA, FOXM1, MYOG, CEBPA, MAF, AHR, JUN, XBP1, MSGN1, BHLHE22, HNF4A, HELT, MNT, JUNB, MLXIP, MSC, SIM2, TFEC, SCX, JDP2

Column: 12859_2021_4093_MOESM1_ESM.xlsx-Table_S12-Unnamed_8
Caption: Seven nucleosome-TF interaction patterns for **1**  Additional file 1. Supplementary Tables S1 to S13
Genes (36): DMTF1, SSRP1, TCF7, KMT2C, NSD2, PMS1, HBP1, CIC, UBTF, BBX, WDHD1, UBC, SMARCA1, TTF1, MEIOSIN, TERB1, CDC5L, MYB, MDFIC, PBRM1, SRY, BCL6, TOX, MYSM1, RCOR1, MYNN, LEF1, SNAPC4, MIS18BP1, MAEL, UBTFL1, ZBTB35, SMARCE1, TFAM, GZF1, PATZ1

Column: 12859_2021_4093_MOESM1_ESM.xlsx-Table_S12-Unnamed_16
Caption: Seven nucleosome-TF interaction patterns for **1**  Additional file 1. Supplementary Tables S1 to S13
Genes (39): ATMIN, REPIN1, WT1, AEBP2, ZKSCAN7, PLAG1, ZNF875, ZFAT, RBAK, GFI1, FIZ1, RREB1, BCL11B, GTF3A, E4F1, HINFP, ZFY, ZKSCAN1, TFF2, CTCFL, SCRT1, ZIK1, GLI1, CTCF, VEZF1, REST, JAZF1, ZFP92, MAZ, BNC1, RLF, WIZ, MZF1, ZFX, MECOM, ZIC1, MTF1, PEG3, TRERF1

Column: 12859_2021_4093_MOESM1_ESM.xlsx-Table_S13-Table_S13_Categorization_of_human_transcription_factors_TF_based_on_TF_families
Caption: Seven nucleosome-TF interaction patterns for **1**  Additional file 1. Supplementary Tables S1 to S13
Genes (49): FOXO1, FOXE3, FOXG1, FOXO3, FOXN2, FOXO4, FOXA3, FOXS1, FOXP4, FOXO6, FOXN3, FOXJ2, FOXD3, FOXD4L6, FOXF2, FOXA1, FOXL1, FOXP3, FOXD4L3, FOXB1, FOXK1, FOXD4L1, FOXC1, FOXQ1, FOXK2, FOXD2, FOXD4L5, FOXP2, FOXE1, FOXF1, FOXJ1, FOXR2, FOXI1, FOXI3, FOXJ3, FOXP1, FOXA2, FOXR1, FOXN1, FOXN4, FOXB2, FOXL2, FOXD1, FOXI2, FOXH1, FOXM1, FOXD4L4, FOXC2, FOXD4

Column: 12859_2021_4093_MOESM1_ESM.xlsx-Table_S13-Unnamed_4
Caption: Seven nucleosome-TF interaction patterns for **1**  Additional file 1. Supplementary Tables S1 to S13
Genes (9): GATA5, GATA2, GATAD2B, GATA4, GATAD1, GATA6, GATA1, GATAD2A, GATA3

Column: 12859_2021_4093_MOESM1_ESM.xlsx-Table_S13-Unnamed_8
Caption: Seven nucleosome-TF interaction patterns for **1**  Additional file 1. Supplementary Tables S1 to S13
Genes (19): SOX12, SOX3, SOX13, SOX11, SOX17, SOX14, SOX6, SOX18, SOX4, SOX5, SOX8, SOX15, SOX10, SOX21, SOX7, SOX30, SOX2, SOX1, SOX9

Column: 12859_2021_4093_MOESM1_ESM.xlsx-Table_S13-Unnamed_12
Caption: Seven nucleosome-TF interaction patterns for **1**  Additional file 1. Supplementary Tables S1 to S13
Genes (39): HOXD9, HOXA2, HOXB1, HOXB4, HOXA5, HOXC9, HOXA3, HOXD11, HOXC13, HOXB6, HOXC8, HOXB7, HOXA7, HOXB9, HOXB3, HOXD1, HOXD13, HOXC4, HOXA10, HOXC10, HOXA1, HOXA4, HOXD4, HOXB13, HOXC5, HOXD3, HOXB2, HOXA6, HOXB5, HOXC11, HOXA11, HOXA13, HOXC12, HOXB8, HOXA9, HOXD12, HOXC6, HOXD8, HOXD10
